Paper: PMC12266481
Gene lists read by software from the paper's tables and supplementary files (Rummagene). Names were converted to human gene symbols, whatever the organism studied; row order is not kept.

Column: main.nxml-Table_1-Gene_Symbol; mmc2.xlsx-S4-Unnamed_2
Genes (14): ADD3 ARHGEF9 CACNA1E CDKL5 FBLN5 HNRNPH2 HSD17B10 INF2 KMT2C LEO1 MECP2 PCDH19 PGAP3 TBC1D23

Column: mmc2.xlsx-S2-Unnamed_1
Genes (9): ARHGEF9 CDKL5 FBLN5 HNRNPH2 KMT2C LEO1 MECP2 PGAP3 TBC1D23
